Paper: PMC9374442
Gene lists read by software from the paper's tables and supplementary files (Rummagene). Names were converted to human gene symbols, whatever the organism studied; row order is not kept.

Column: elife-80322-fig2-data5.xlsx-Sheet1-Transcription_factors_TF_with_targets_enriched_in_significant_mRNA_modules
Caption: cell growth (Ertosun et al., 2016), surfaced as a master regulator TF in M7 (**Figure 2—source data 5**)  Transcription factors (TFs) with targets enriched in significant mRNA modules
Genes (7): RB1, E2F1, RFX5, RELA, TFDP1, NFKB1, SPI1

Column: elife-80322-fig2-data3.xlsx-Additional_file_4-Transcription_factors_TF_regulating_miRNA_expression_in_each_module
Caption: TFs in each miR module (Fisher’s extract test: odds ratio [OR] >1, FDR <0.05, **Figure 2—source data 3**)  Transcription factors (TFs) regulating miRNA expression in each module
Genes (15): NFATC3, KLF4, RUNX1, SMAD3, KLF5, ETS1, MAX, TP53, MYC, TP63, MEN1, GRHL2, GATA3, TP73, HOXA10

Column: elife-80322-fig1-data1.xlsx-VU-specific_DEmRNAs-Unnamed_1
Caption: [FDR] <0.05, fold change ≥2 for miRs, and ≥1.5 for mRNAs, Figure 1c–e and **Figure 1—source data 1**  miRNAs and mRNA with expression change specifically in venous ulcers
Genes (421): ITGA11, SCARA5, ACP3, TRIM22, LCE3D, CHP2, CFAP263, CLDN11, XAF1, LRMDA, FLG2, LMO1, CLEC3B, ZNF426, LTF, DNER, IGFBP2, ALKAL2, AMIGO1, ELOVL6, LCE1D, PTPN7, COL4A4, TRAF5, CST6, GAL, GATM, SPECC1, CD79B, DMTN, ID4, SUSD5, NOX4, FGF10, ARHGAP24, PLEKHG2, ACER2, NFIB, PODNL1, PTGES, SP140, TGFBR3, CGREF1, TXNDC5, RNF128, MYH14, IL17RD, LAX1, ADAMTS14, TENM3, DEGS1, CAB39L, ACAP1, CNFN, RFX8, SOX9, DCD, ELFN1, GREM2, POPDC1, BCHE, EHD3, SLC2A9, ITPRID2, PDE7B, AKR1C1, PCSK2, ADAMTS12, COBL, TMEM119, POSTN, SYTL2, PIK3C2G, GPM6B, SLC12A2, NLGN4X, PDZD2, SPTSSB, CEP85L, GPT, HTRA1, RHOH, EFNA5, MSX2, FMO1, GJC1, POU2F2, PRDM1, SOX10, GAN, FUT3, TIAM2, MDK, HERPUD1, PTGER3, PRSS27, TFAP2B, A2ML1, BMP8B, SYBU, UNC5B, FUT8, GALNT16, PTPN22, CSGALNACT1, PRG4, COL4A2, NRCAM, RNF227, FLNC, SLC1A3, CLDN8, GHR, STMN2, VIT, SCGB1D2, SCNN1D, STAC2, TMEM158, CLDN1, PLXNC1, SPRR2A, ITGA1, GUCY1A1, LEPR, CKB, FMO3, ZBTB7C, MMP12, CXCL14, ANKRD10, WIF1, KIAA1217, PLCB2, PGBD1, PLXDC1, ANTXR1, FBLIM1, GLT8D2, CSMD2, ARFGEF3, CLDN10, GATA3, IL37, IGSF9B, WNT5A, RCSD1, FAM78A, PLLP, PCDH17, TDRP, ADAM28, GRIA3, CCL28, TP53INP1, KCND3, WDFY4, PRR16, SLAMF8, GUCY1A2, LAYN, CXCL6, TNFRSF21, SYNDIG1, CCDC170, TAFA5, WNT16, IGFL3, ENTREP1, CDHR1, CHN1, HSPB6, NTN4, FILIP1, COL1A1, PSAPL1, FLG, DZIP1, BMP4, ALPK2, AQP3, KRT8, PMEPA1, KRT7, CPNE5, SBSPON, PTK7, LRRC2, VSIG10L2, CRYAB, LIFR, FCMR, GALNT5, AOX1, SEMA5A, SLC2A10, NAP1L2, LVRN, PITX1, UPP1, KCNK15, TACR1, ZNF671, TRABD2B, TLCD3A, KLK13, CCN4, SH3RF2, SYNM, MAT1A, C3orf52, FMNL3, ENC1, SMAD9, TLCD1, LIF, SMYD3, SUGCT, XBP1, SOX21, LRRN4CL, MUCL1, BMP8A, KCNA3, BCAN, NTRK2, EAF2, SP140L, CD163L1, OSBPL6, GPR176, PLA2G2A, ELAPOR1, IKZF3, CD207, ABI3BP, CD27, SPRR2F, CA13, IRF4, PLAC9, GABRP, MAP4K1, TMTC1, SLC60A1, PIM2, MAL, SFMBT2, BTBD16, FNDC1, PI16, PRKG1, SLC16A14, SERPINB13, DHRS9, CES4A, ARMC9, SLIT3, CD1A, PTGIS, SPRR3, BMF, NGEF, SERPINA12, CD1C, GEM, SNORC, AKR1C2, HLA-B, TPPP, GJB4, ITGB8, RTN4RL1, POU2F3, KLF4, TMOD1, HEPH, PRSS22, WNK2, AMPD3, C1QTNF6, IGDCC4, AIM2, RHCG, EGFR, KRT19, CHST2, SLC34A2, OSR1, PTGDS, IGSF21, PTPN3, ADAMTS8, CHL1, PAG1, TMEM100, LYPD6B, ZNF699, PIP, SLC17A9, PPP1R1B, ENTPD1, CNTNAP1, TBC1D9, PLEKHH1, F2RL3, POU3F1, BLNK, PYDC1, AADAC, CCDC102B, LYVE1, KLHL6, C3orf80, IL12RB1, TMPRSS11D, KRT72, RARRES2, MAOB, TMEM176A, LCE3A, TRPM2, PRR15L, ANGPT1, SDK1, SEL1L3, NXN, UCN2, ABHD6, TMEM176B, COL12A1, CARD11, CLU, RASGRF2, PLP1, BTBD19, LGALS7B, KRT2, VOPP1, CHRDL1, SEZ6L2, CYP7B1, SLC40A1, ARHGAP42, SPRR1A, RIPOR3, CRLF1, ENPEP, LCE1B, CHST11, COL10A1, DKK1, GNAL, FZD2, ISM1, KLK1, SLAMF7, SFRP1, ABLIM2, PCBP3, ARG2, JCHAIN, KRT73, RASSF4, SLIT2, ABCA8, HTR7, SLC46A2, EPCAM, MAP3K5, RASAL3, ALDH3A2, PLPP3, MT1F, PCOLCE2, DDIT4L, CPXM1, PI3, PCED1B, EFEMP1, FZD8, TMEM132A, SCARA3, SPRR2D, NEU3, SPRR2E, NPY1R, NPR3, TENT5C, MSMB, RHPN2, KRT10, DENND5B, TRPC6, SCGB2A2, GBP6, ABHD12B, PGAP4, GJA5, SGIP1, TNIK, ARSJ, KCNK5, C1orf21, GRAMD1A, DLG4, LRRC20, BTC, COL11A1, STAT2, TNXB, EDNRA, ATP6V0A4, TANC2, KLK10, EVA1A, COL4A1, NID1, KRT77, ROR2, ANK2

Column: elife-80322-fig4-data2.xlsx-miRNA_targets_in_VU-Unnamed_3
Caption: these miRNAs’ expression from the TransmiR v2 database (related to Figure 4b, c and **Figure 4—source data 2**)  Individual candidate miRNAs with their targets enriched for the VU mRNA signature
Genes (1068): CEP128, NOL6, AFAP1, CLDN8, VPS16, HYAL3, NAP1L2, SLC25A22, GRWD1, PTEN, MSRB2, CTSD, IFT20, RHOH, TFAP2B, PLPPR4, NINJ1, EHD3, VIT, IER5, DNASE1L1, TCN2, TBL2, CD84, E2F4, TMTC1, ADAMTS14, TOR4A, AADAC, PLP1, CYREN, LEPR, NSMF, AGPAT4, HS6ST1, ANTXR1, CCND3, FN1, ISM1, NR2C2AP, SEL1L3, SMAD9, HBB, SULF2, SPRR2F, ANKH, LUM, CSTB, HLA-DRB1, TPPP, TMEM250, MPP3, LZTS1, LOXL3, SUGCT, PI16, GAN, RPS6KA4, CCDC170, FUCA1, SMCO4, ZNF513, DUSP22, FKBP11, TBC1D9, ID4, FARP1, L3MBTL2, C17orf107, EFEMP1, TRIB2, EXTL3, ARAF, PFKP, ARL8A, P2RY11, PROSER3, CRCP, LAYN, ZNF576, CDH11, ZNF469, EDA2R, CCN4, GATA3, ANGPT1, GEM, FAM167B, PLLP, ITGA1, MEPCE, PDLIM3, FCMR, RIPOR3, SNED1, ACKR1, TUSC2, PDE1A, SPRYD7, SON, AMPD3, WNK2, NTN4, UCN2, RUNX2, CDC37, GNA12, CARD19, PLEKHA2, TIMM50, ATP6V0A4, COL10A1, COL4A4, LAMC1, IRF8, ZNF592, NECTIN1, POU2F3, SDK1, FGFRL1, HSD17B10, AMIGO1, RNF10, LIF, MMP2, CDK14, TTC7B, STEEP1, SCAMP5, LOXL1, PPM1K, ST6GAL1, TRO, SH3PXD2B, SNRNP200, SERPINB13, NADK, TRIM22, AMIGO2, DNAJC5, MID1IP1, ELP6, PLPP3, RPIA, PITX1, SYNPO, AKR1B1, KLK13, PDZRN3, DKK1, RPSA, ZNF574, ATAD3A, TADA2B, PRDM1, PUF60, ACP3, NID1, LAS1L, HVCN1, COASY, LATS2, GPR176, SERINC2, GPS2, WDFY4, GUCY1B1, NF2, FANCF, FOSB, NLRC3, YDJC, CD2BP2, WNT5A, TCOF1, TAFA5, COL6A6, CHMP7, ABI3, CALHM5, TMEM201, PMEPA1, ENTPD1, USP42, TMEM186, ZNF622, MGRN1, NDUFS8, TIMM44, KCNJ8, PPP2R1A, CXCR3, ZNF584, ZNF275, SGTA, ARHGAP24, ARFIP2, EGFL6, CHRNE, SLC7A8, ZNF426, NPTX1, FGD2, MED11, GNAI2, SHB, PDGFC, NAGS, FAHD1, SLIT2, GHR, ITM2C, KLHL18, ARSJ, PSMG4, ZSCAN30, BLOC1S3, TMEM127, FIZ1, STRN4, GAB2, SEPHS2, AKAP8, EVA1A, ARPC4, RTCB, LZIC, TMEM150C, EXOSC2, DNM2, MSL2, SLC60A1, UBAC2, CYP2S1, TIMM13, TACR1, CKB, CHERP, RIN1, PARVA, ITPRIP, B3GALNT1, NAXE, CTSW, ATAD3B, ZNF274, ABCF3, MSX2, DNER, NAGA, SCARA3, AFG2B, SP140L, BCR, KLF11, PWWP2A, NEU3, MPI, NFIB, LRRC2, RPUSD2, SPARC, FMO1, ELAC2, QSOX2, SPATS2L, TAF3, NT5C3B, PCSK2, PPARGC1B, CEP85L, TP53I3, PMPCA, CGREF1, APEX2, TMEM222, SLC4A3, CDYL2, KCNJ5, SF3B3, USP5, SPOCK2, CBX2, TMEM100, NPY1R, DHRS13, CXCL12, COL27A1, KLHL11, PLEKHG3, FKRP, HLA-A, ADA2, VOPP1, HLA-DQA1, SMARCA4, MTHFR, MRPS2, C17orf58, AQP3, PDE4DIP, ZNF570, LARP1, SPATA2, NHLRC1, PCDH17, CENPB, PEX5, ARL4D, TARBP2, CHRDL1, MRPL11, IER5L, ACO2, MRPL4, CST6, RMDN3, GPM6B, RRS1, FOSL2, PTRH1, GUCY1A1, TRPC6, NID2, BMF, TP53INP1, IL17RD, DHODH, MAFF, PLXNC1, TENM4, TANC2, IRGQ, SCFD2, STOML1, ZMYND19, KCNK15, DSC2, SLIT3, SETD6, APLNR, C11orf91, ADISSP, POLR2H, TACO1, PPP1R1B, ZNF532, FASTKD4, DHX34, LEF1, SLC35F6, B3GNT3, CCDC137, LCE1B, CLU, ANKRD10, MMAB, ZBTB42, ROBO1, ADAMTS8, HDGF, PCED1A, SLC40A1, STMN2, SBSPON, POU2F2, SUSD3, SIGMAR1, TMEM176A, COL4A1, C1orf21, HK1, SLAMF7, PCSK5, LIMK2, OLFML2B, ALDH1L2, RFX5, HGF, BTN3A2, GMEB2, SNN, NSFL1C, BRI3, PRKACB, TSPAN18, ABI3BP, RUVBL2, NDST1, IKBKE, EPHB2, HCFC1, PPP1R16B, RREB1, PTCD1, KCTD2, SLC5A3, PLEKHA5, MAGT1, RPL19, ATP13A1, POM121, ABLIM2, RFTN1, NTM, EXOSC4, CD80, LAX1, TYW2, WWC1, SLC27A4, MRPL57, SLCO2B1, HDAC4, ANKRD52, DBNL, SLC9A1, FADD, IRF4, PRKG1, ZNF101, UBE2D4, RPUSD1, ELAPOR1, DNAJC30, NOL7, RCSD1, RTF2, CDHR1, SSU72, ELOVL6, TESPA1, SH3RF2, ITGA11, EPHB1, NPLOC4, COL11A1, NEMP2, FAM174B, DEPP1, EIF1AD, IL10RA, PBLD, EVA1C, TWSG1, AURKAIP1, ENTPD6, FUT3, HEXA, EGFLAM, GPR161, TMEM43, DHX38, DOK1, BLVRA, ARMC10, NCDN, NR1H3, BAX, MCOLN2, KCNA3, ARMC6, NGRN, NSMCE1, GCN1, GATAD2A, TRMT112, FAT4, EARS2, FKBP4, UPF1, LIPA, GGA3, STARD13, CNTN3, C1R, SUSD5, TGFBRAP1, MTCL1, DZIP1, ALDH3A2, ATOSA, RBM15B, KLK10, CIAO1, PTPRD, CHPT1, LY86, SP2, SYBU, TRABD2B, CTHRC1, CERCAM, DDX54, FTL, RASSF4, EBNA1BP2, CANT1, DEGS1, NUP210, GGACT, PTGES2, UBE2O, TBCB, MRM3, THBS2, NPR3, SLC16A14, HIVEP3, BCHE, CD28, MXD3, CD74, ODF2L, STX4, TICAM1, ASPN, TXN2, CLDN1, FAM20A, CSF1R, PLEKHA4, SLC35E4, POLDIP3, SPEN, MINK1, CD3E, ADGRD1, TRAF1, NLGN4X, PTPN3, CALD1, USP39, PTGER3, STAC2, IL2RB, CFAP263, MDH2, PPM1F, STARD8, RHCG, SLAMF1, PPP6R1, KCND3, ZNF672, TRAF5, IP6K1, LIFR, G6PD, PCOLCE2, SLAMF8, HEXB, COL12A1, GLUD2, MFN2, LPAR5, TNFRSF13C, SLC9A7, ATXN7L2, KXD1, EOLA1, COL8A1, VCAM1, URB1, CYP7B1, NTMT1, PLEKHG2, RPP25, ARG2, IGDCC4, SMYD5, WNT16, LHX6, TMEM119, SPRR2A, HTRA1, SOX9, BAG1, ARL4C, MANEAL, ZNF354B, EDIL3, MAPKAPK5, STEAP3, SLC1A5, KCNAB2, CMKLR1, VCP, RHOBTB3, SCARA5, RPS6KL1, FST, POU3F1, QTRT1, CMIP, SLC29A3, MED29, HMGA1, ABTB3, SOX4, SPRR2D, VPS4A, MEST, KLF16, CA13, GTF3C5, KIAA1217, NCLN, TENM3, FSTL3, RCE1, PLPPR2, PRR5L, ZSCAN22, CTNS, ZNF593, SULF1, GTPBP2, TMOD1, TRAF4, EGFR, KLF4, GRB10, RRBP1, METTL13, GALM, COL4A2, FRAT1, SPINK6, PLEKHH1, MRPS34, CHSY3, CSRNP1, SNX17, SPTSSB, SLC1A3, RAB42, BTN3A1, C19orf47, GRK6, TMEM158, KIRREL1, VDR, CCDC88C, SYNM, CREB3L1, PRICKLE2, SLFN13, WIF1, NAT10, BTBD19, TNIP1, CD1A, LONRF3, IMP4, TXLNA, PRKCD, GJA4, BCL2L1, SUPT6H, MAP2K3, KLF12, POMGNT1, OMD, GRAP2, PLTP, EDNRA, SLC17A9, CCL28, CASP10, PDRG1, TNIP2, ATP11A, CXCL9, RITA1, ZNRD2, ARHGAP22, SEMA4B, KDM6B, DENND1C, TSSC4, CCR4, FGF10, TSPYL1, TXNDC5, DNAAF2, TSPAN11, DPYSL4, ITGB2, ZCCHC3, FPGS, MLLT1, PRCC, PEX26, IL7R, RHOBTB1, SLA2, NACC2, LRATD2, ZNF511, RBSN, DAP, RNASEL, CYP26B1, GXYLT2, ASPHD2, NGEF, HSPB6, SLC25A39, TMEM198, SPINDOC, SLC12A2, MXRA5, CTSH, VSIG4, TUBGCP2, SOX21, SHC3, BRPF1, DMTN, CTDP1, ACVR1, MRPL30, RPL8, STK16, ZNF646, RUNDC1, BEX3, GUCY1A2, SYNDIG1, EPCAM, GCC1, AKAP12, DPP3, TMPRSS11D, CPNE5, RCL1, MICOS13, MTSS1, KAT5, CXCL14, LRFN1, CPSF4, RNF144A, FTSJ3, DEPDC7, TMEM150A, ASB6, PDE7A, UCP2, MTMR12, NLE1, LTF, CDK5RAP1, TNFSF9, CLEC3B, OSBPL6, CNTNAP1, APRT, MCOLN1, PTGES, IKBKG, PFN2, NXN, LYPLA2, HS3ST2, SYNGR2, TRABD, ATXN7L3, WIZ, ACP2, CRKL, MAVS, CLDN11, DDX49, DHX30, STMN3, AMER1, BTC, FLOT2, BTBD16, PPCDC, PXN, RGS10, RIN2, ARHGAP42, ELP5, METTL2B, PLOD1, UBQLN4, DDIT4L, SMAD3, CHN1, TSPAN33, POPDC1, PRG4, UBE2I, CLBA1, COL5A2, ZNF668, RTL8B, CD3D, CSNK1D, IRAK1, COL6A3, RAB35, ENC1, RHPN2, ZNF699, DUSP7, GREM2, CHCHD5, KLHL6, PTPN22, RTN4RL1, XXYLT1, ID1, ZNF180, NMT1, G0S2, DFFA, MSX1, IFI35, ARHGDIA, ABT1, NFKBIA, PYDC1, SH2D2A, GOSR1, FMOD, SERTAD1, HGH1, SYTL2, ZNF324B, TIAM2, ENTREP1, LTBP1, GNAL, SFMBT2, DHRS9, C1QC, VPS37C, SERTAD3, RAB29, SPECC1, RGS14, CD4, ARMCX3, UNC119B, KNOP1, RILPL2, MAP3K5, PTGIS, IGFBP4, KEAP1, LRRC20, SCGB2A2, ISCA2, NTRK2, RNF128, XBP1, TNFRSF21, ST3GAL2, GID8, FJX1, MFAP2, IKZF3, GLUD1, SLC7A7, SFRP1, DPH2, CCN2, PES1, FHL3, TTYH3, PABPN1, NAA10, ANGPT2, WNT2, VPS37B, DCAF4, EXOSC6, NOC4L, MAP3K11, ZKSCAN2, CTSZ, NLRX1, LRRC32, RNF115, SEMA7A, ZNF787, SGIP1, CES4A, KLHL26, ADAMTS2, UACA, PAG1, LRMDA, TGFBR3, MS4A4A, LYVE1, SMYD3, AKT1, POLR2F, ZDHHC14, SLX9, LY6D, MAOB, TLNRD1, FEM1A, DHRS7B, LASP1, POPDC2, RASGRF2, COL1A1, SNAI3, CDA, EGR1, KRT2, HSPBP1, TSHZ3, SH3TC1, LVRN, HLA-DQB1, GNB5, NSUN5, GEMIN5, PRR15L, ZBTB7C, C1QB, HFE, B4GALT7, ROR2, ACER2, SAMD4B, PEMT, LCK, CLEC2D, TCF7, BHLHE40, BMP6, MTA2, EGR2, SCAMP2, CD40, HLA-B, FLNC, GABRP, PLEKHO1, CD207, SLC41A1, CCDC86, SH2B3, GJA5, TMC8, AKT1S1, PAF1, DGCR8, SYT11, MSL1, SIPA1, TBC1D10C, PRF1, TDRP, XAF1, DHX37, FAM78A, TNIK, ISY1, ECSIT, TFAP4, PIGS, ZCCHC2, DAZAP1, GALNT5, KAZN, AAR2, RARRES2, SPRY2, BGN, PDZD2, COPZ2, COBL, TAF10, PTHLH, BCAN, RARA, KRI1, SCNN1D, RNF220, FZD8, FOXF2, TRMT61A, ELL, GTF2F1, OSGIN1, ITGA10, MT1H, MCAT, POLR2E, MYO9B, DNAJB12, DOLPP1, ANK2, NEXN, TBL3, LYPD6B, TATDN2, MLST8, RNF181, MAL, KCTD5, CAB39L, PTPN7, PISD, SAP30BP, ZFP36L2, SLC46A2, BMP8B, CHP2, C3orf80, CHST3, NRARP, ZSCAN29, SPRYD4, FMO3, FES, UNC5B, STAT5B, RAVER1, CMTM3, CDC25B, CD163L1, PRDM8, MFNG, OPA3, PDLIM7, ITPRIPL2, ITGB8, NXPE3, BSG, CIITA, TRIM21, TMEM176B, HLA-C, DCBLD1, GPR27, PDE7B, FUT8, MAT1A, NOB1, EFNA5, AIRIM, TRAPPC14, SMAD6, C1QTNF1, CSNK1G2, AP5S1, ADPRS, SOX10, FILIP1, TTC19, C12orf43, TM6SF1, TTC3, POLR3H, GJC1, AKR1C2

Column: elife-80322-fig5-data1.xlsx-Validated_miR_targets_in_VU-Unnamed_3
Caption: of age and the anatomical wound locations (Figure 5b–j, Tables 1 and 2, and **Figure 5—source data 1**)  Experimental validation of miRNAs’ expression in human skin wounds (related to Figure 5b–j), or in LCM-isolated epidermis (related to Figure 5m, n), enrichment analysis of the experimentally validated miRNA targets for the venous ulcer (VU) gene signature (related to Figure 6k), miRNAs’ overexpression efficiency (related to Figure 6—figure supplement 1), and miRNA targets validated by the microarray and in VU gene signature (related to Figure 7a and b, lower panels)
Genes (74): TP53INP1, HDGF, NDST1, TMEM201, PLPPR2, FGFRL1, CXCL14, AQP3, C19orf47, TADA2B, TGFBRAP1, VOPP1, MSL2, RPIA, CYREN, EDNRA, FN1, GJC1, NAT10, SEMA4B, STRN4, HGH1, MAGT1, ANKRD52, NOL6, POM121, DSC2, MINK1, SLC35F6, RTL8B, ZSCAN22, CCND3, IGFBP4, NECTIN1, SGTA, ROBO1, TRAF5, SCARA3, CHPT1, TRMT61A, SLC9A1, IFI35, PPP2R1A, BCL2L1, TXNDC5, NOC4L, ATP13A1, MTA2, LAMC1, NINJ1, DHRS13, HCFC1, MAP2K3, PAG1, MFN2, FLOT2, POLR2E, KCTD2, SLC25A22, VPS37B, GHR, GEMIN5, ITM2C, GRK6, RIN1, VPS4A, KNOP1, SLC1A5, TTC19, HMGA1, TRAF4, SPRYD4, SLC27A4, GPS2
